Gene lists read by software from the paper's tables and supplementary files (Rummagene). Names were converted to human gene symbols, whatever the organism studied; row order is not kept.

Genes (8): ACYP1 CYP2S1 DMKN FAHD2A LOC102723728 NOMO2 SULT2B1 TPPP
Column: Table1.XLSX-Common_DGEs-Upregulated_Genes

Genes (67): ABCA1 ARL4C B2M BPIFB1 CD36 CD74 CHST2 CPD CREB3L1 CSF1 CTSO CXCL1 CXCL6 CYP4X1 DPYD DRAM1 DUOXA2 ENPP4 F2R FAM110C FAM3D FBP1 FER1L6 FUT8 GALNT10 GALNT12 GBP2 HAS3 HLA-B HLA-DMA HLA-DRB1 HPGD HS3ST1 IDO1 IGFBP3 IL1R1 IRAK3 IRF1 KCNE3 LOX LOXL1 MARCKSL1 MYLIP NAGLU NCMAP NPL PLA2R1 PLAAT4 PLIN2 PSMB8 RAB37 RARB RDH10 SECTM1 SLC15A2 SLC40A1 SNTA1 SPDEF STS TAPBPL TENT5A TGFBR2 TGM2 TLR2 TNFSF10 UPRT YIPF1
Column: Table1.XLSX-Common_DGEs-Downregulated_Genes

Paper: PMC11303191 (part 3 of 3)
